Gene lists read by software from the paper's tables and supplementary files (Rummagene). Names were converted to human gene symbols, whatever the organism studied; row order is not kept.

Genes (572): USP12, GCA, IDH3A, EIF2S1, SLC7A5, PIEZO1, CHST1, ATP5F1C, TMEM59, WASF2, CLASP2, ATP5MK, TSLIG3B, ATOH8, P2RY11, RGS4, KLHL25, HNRNPA3, NAP1L2, ZNF25, CDC42EP4, CHN2, SOCS5, MFSD2A, GRM3, SLC44A2, ENPP2, CAND1, COX5B, SLC25A12, NCAM2, PEG3, VWC2, KCNAB1, PSMA3, ALCAM, DEPP1, CSF1, DCTN6, COL6A1, HNRNPK, PAFAH1B1, RGS5, TMX4, PLS3, GPRASP2, LSAMP, TCEAL7, LRRC8A, MOV10, ANXA11, EIF5A2, RWDD1, PCNP, DLD, DDX1, CCDC91, MAPK12, HAP1, VSNL1, FGFRL1, RAB11A, CSE1L, MMD, NIPA1, HDAC7, CTNNA2, CHIC1, BNIP3L, DNER, DCLK1, DYNLT3, SLC24A2, FTL, LENG8, RREB1, NT5DC1, COL19A1, GFAP, FGF12, ALS2CL, STMN1, ITGB4, CADM2, TNFRSF1A, TSPAN17, NRG1, SCARA3, SMS, MAPK9, SLC17A6, KIFAP3, NXN, RAB3B, FBXO31, CHI3L1, NUPR1, NOTCH4, CLDND1, GOLGA7, LAMA5, SPOCK3, SUCLA2, GAD1, COX7B, TP53, CRTC1, GARIN1A, ITPR3, CFL2, AJM1, SELENOP, KLHL21, SCG2, BEX5, PDHB, PTTG1IP, ELOC, MOAP1, NCALD, SLCO4A1, RABGAP1L, SNED1, PITPNM2, TRIM37, VDAC1, ATP5F1B, LDHB, TBR1, PIEZO2, ATP6V1A, COA7, APC, RCN2, PLCXD3, SLC25A46, CDH6, TRIM2, ATAD1, TAF13, GSDMB, LRP10, DNM1L, SYNJ1, GNA12, H4C3, CMPK1, OAT, RNF141, FGFR1, CLCN7, ENOPH1, FBXO9, EGR3, GALNT16, DPP10, SNCA, SNAP25, RYR1, RNASE1, ADSS2, PREPL, FCGBP, PXN, NDUFB9, DDIT4, LRPPRC, CCSER2, DISP3, EEF1B2, ATP5MC3, NUAK1, EID1, PRDX3, LRRC40, YWHAE, UCHL5, CLTC, PLAGL2, COQ10B, SCOC, HCCS, RRM2B, DNAH2, PPP3CB, SERPINB6, HEMK1, KBTBD3, TOMM70, NAP1L3, ELAPOR2, SCP2, HMGCS1, SCG3, RGS12, STX7, LANCL1, PRKD2, PPP1R2, SLC36A4, PLXNA3, DNAJB2, ACSL6, SLC6A15, C17orf75, AVIL, RTN4, MORF4L1, AKAP6, ACBD5, FGF17, CISD2, PSMC2, USP33, ZNF831, CYCS, TXN, KRT222, GPT2, STX12, CHMP2B, MUC20, NDRG3, NHSL3, RALB, SUB1, FAR2, TRPC3, AP1S2, ABCD2, HPRT1, PIP4K2A, PPA1, NARS1, GABRA1, CHST3, ITFG1, CNOT12, SRSF2, NDUFA5, ATP5F1A, NDFIP1, PNMA2, PHF21B, HYDIN, ELK1, ZNF83, PSMA5, TM9SF3, ASPA, BOC, TEF, SEMA3A, HINT1, PCMT1, GABARAPL1, PJA2, HSBP1, SMAD6, FAM107A, NEGR1, RAP2A, RAB5A, TAF9B, CA4, SGTB, KIAA0930, CYRIB, PYROXD1, HMGCLL1, BZW1, EPS15, SCARB1, RHBDF2, EEIG2, DPY19L1, KCNC2, UBLCP1, ACTR2, ZDHHC11, TIMM17A, GHITM, SLCO1A2, ATP5PB, LDHA, ADCY4, NRN1, UBE2V2, ARL6, DVL2, RNASET2, TRIM11, OBSCN, RBM14, DNM3, COX7C, CHMP5, HIGD1A, GAD2, PLEKHG5, DDHD2, SLC25A5, KIF21A, TSNAX, CYP51A1, NDUFAF4, AGFG2, COX6A1, PDE1C, DMXL2, NYNRIN, ATP5PF, ATP6V1D, MAP3K11, PAIP2, SMTN, HNRNPH2, CD44, STAT6, SCN1A, SYTL4, MKNK2, ATP6V1E1, MTCH2, ITPKB, PAPSS1, RASD1, NTNG1, FRMD8, GLRX2, CCNI, SRSF8, CMAS, COX6C, ITIH4, B4GALNT4, RNF13, PCSK1, SMYD2, COL27A1, STON2, CDK14, TC2N, SAP18, CLK3, TRHDE, PER1, TLE3, FCGRT, STAU2, HSF4, AMER2, FAM3C, CPNE4, EMC4, PPIA, MTX2, UNC13C, FAM81A, TNFRSF25, ICAM5, NDUFAB1, CISD1, POLR2K, IGDCC4, MARK1, NAP1L5, TCEAL8, ATP1B1, GNB1L, CASD1, ATP5PD, DNAJC6, CHGB, NNAT, PRKAA1, ATP6AP2, NDUFB6, CHRM2, CDS1, LGI2, UQCRH, VSIR, TOP2B, UBE2N, MC1R, ADAM33, ARMCX3, ATL1, NDUFA8, CYBC1, TAF9, NEUROD6, ATP5PO, SPHKAP, INA, WDR6, PPP1CB, VWA3A, FUNDC1, COX7A2, SLC35F1, EPHA5, SNAPC4, GPR162, SULT1A1, AP1AR, RAP1GDS1, SERPINI1, MTMR11, NAPG, ERLEC1, LPGAT1, BEND6, VBP1, PFN2, TRIM23, PLCL1, SPOCK1, LTBP3, TBC1D9, HDAC10, NBPF26, GGH, MRPL3, GNAI1, YJEFN3, RAB6A, TMEM144, RAB2A, PRKAR1A, PAPLN, HDDC2, SYT1, TSPYL2, FADS2, THOC7, LMBRD1, PEBP1, CRLF1, MDH1, UGP2, AZI2, STAB1, SELENON, GYS1, SLC38A1, LGI4, IMPA1, GLIS3, SPTSSB, SORBS1, MLXIP, USP32, NIBAN2, SIPA1L3, PIGK, REEP1, UGT8, YWHAZ, SELENOT, PITPNB, MVP, BCAT1, QDPR, RORB, SERINC1, IGSF9B, CAPZA2, PCP4, FLRT3, GMFB, GDAP1, SNX10, HSF1, OXR1, NREP, SLC16A7, VPS37B, AP1G2, GPR158, TMBIM1, GOT1, CFAP43, DOCK6, NRCAM, B3GALT2, BPNT2, AGTPBP1, TMEFF1, SPARCL1, ABHD4, RCHY1, PFKFB2, TMTC4, UQCRFS1, STK39, ACTR6, ACTR3, DNHD1, PGAP6, GLIS1, ACP1, PTPRD, ZFHX2, TOB2, PLOD3, RXFP1, EDIL3, DLAT, ESRRG, SV2C, KBTBD2, MRPL42, BLOC1S2, NDUFB3, EIF4E, PSMD14, ZNF516, ELAVL2, DPP8, OLA1, CLDN5, VPS41, NELL1, NDFIP2, AQP1, SMIM14, CLSTN2, NDUFV2, PVALB, EEF1E1, SNX33, ENGASE, PALM2AKAP2, SKP1, IL10RA, THEMIS, MAT2B, ADAMTS10, CLMP, EPHA3, CTDSP2, TRPM4, ERBB2, RFK, ULK1, ZFTRAF1, SYT4, GOLT1B, FBXW7, PSMD12, MSANTD3-TMEFF1, RIMS1, STK40, LRRN3, COXFA4, CSDE1, DSTN, CALM2, NBEAL2, LAMP2, EBNA1BP2, ETV1, MXD4, LUZP2, SLC30A9, JMJD7, VAPB, MICALL2, STMN2, C1R
Column: 41467_2023_44658_MOESM5_ESM.xlsx-Figure_1d-Unnamed_1
Caption: Source Data

Genes (520): RCN2, GNAI1, HNRNPA3, PLOD3, RGS5, MORF4L1, GNB1L, SULT1A1, KRT222, DPY19L1, ALS2CL, STK40, ADAM33, CHI3L1, UQCRFS1, SPOCK3, CHRM2, GRM3, NDUFB6, H4C3, PEG3, TMX4, TCEAL7, BCAT1, DMXL2, PPA1, PIP4K2A, B4GALNT4, ATP1B1, PDE1C, AGTPBP1, UNC13C, LDHA, PTTG1IP, ERLEC1, STMN2, CLASP2, TLE3, ACTR2, SPARCL1, CHST3, RREB1, HCCS, DCTN6, NOTCH4, ZNF83, SLC25A46, NREP, PALM2AKAP2, CDH6, RAB3B, NIBAN2, VSIR, UBLCP1, STAU2, ITPKB, BPNT2, RNF141, SMS, SYTL4, SGTB, DISP3, USP32, STAT6, SMAD6, SELENOP, TSLIG3B, HDAC7, PGAP6, GPRASP2, PLAGL2, TMTC4, SOCS5, NT5DC1, CHMP5, CADM2, ULK1, SPOCK1, CCDC91, KIFAP3, FLRT3, CA4, GCA, ATP5MC3, TMBIM1, GPT2, INA, PRKAR1A, SNAPC4, PYROXD1, MOAP1, NIPA1, RNASE1, STK39, CASD1, PLEKHG5, SCG3, PSMD14, EPHA3, CRTC1, TSPYL2, AJM1, DPP10, DNHD1, SLC35F1, PIGK, PER1, COX6C, HEMK1, PAIP2, SLC25A5, SYT1, NDRG3, SNX10, RAP1GDS1, KBTBD2, LGI4, RGS4, KBTBD3, MTX2, THEMIS, COXFA4, IGDCC4, NELL1, SLC24A2, FGFRL1, DNM1L, GLIS3, SPTSSB, CDK14, COX5B, CPNE4, ITFG1, MAPK9, SUB1, YJEFN3, MXD4, CTNNA2, ACBD5, EPHA5, LRRC40, COX6A1, CLDN5, JMJD7, STX12, LMBRD1, KCNAB1, PRDX3, DDX1, ATP5PD, GGH, ATP5F1A, ARMCX3, EIF2S1, GALNT16, ACTR6, BOC, ITIH4, PCP4, REEP1, PRKAA1, LRP10, ZFTRAF1, HSBP1, C17orf75, EDIL3, RAB2A, NDUFA5, SERINC1, ASPA, MAP3K11, GHITM, VPS37B, ELAVL2, FBXO9, KLHL21, MARK1, ELAPOR2, PLS3, RHBDF2, PAPLN, COQ10B, LRRC8A, NUPR1, MLXIP, MAT2B, BNIP3L, PPP3CB, POLR2K, RASD1, ABHD4, NBPF26, ENOPH1, HDAC10, SERPINI1, LRRN3, NAP1L3, AGFG2, PAFAH1B1, SERPINB6, UCHL5, CALM2, SNED1, CMAS, MICALL2, CISD2, PVALB, QDPR, ARL6, HPRT1, AMER2, RYR1, GABRA1, TRIM23, RABGAP1L, SLC25A12, TAF13, FAM81A, CDC42EP4, PREPL, NDUFB9, HIGD1A, FRMD8, ATP6AP2, SUCLA2, KCNC2, WDR6, MDH1, LENG8, EEF1E1, SLC30A9, NAP1L5, CD44, ATP6V1D, CHN2, KIF21A, ESRRG, IDH3A, ACSL6, PHF21B, TOP2B, LRPPRC, PCSK1, IGSF9B, LTBP3, COL27A1, RAB6A, SELENON, TEF, HINT1, NDUFAB1, CAPZA2, CLDND1, PEBP1, COL19A1, CLTC, MRPL3, NXN, NUAK1, FBXW7, NNAT, HMGCLL1, EID1, CISD1, LPGAT1, SLCO4A1, IL10RA, GARIN1A, FCGBP, TRPM4, TAF9, CYBC1, SCOC, RTN4, SMIM14, ICAM5, FCGRT, PPP1R2, DYNLT3, BZW1, CLCN7, MRPL42, SV2C, GAD1, NDFIP1, ITGB4, SAP18, PPP1CB, DCLK1, SIPA1L3, COX7A2, TIMM17A, KLHL25, STAB1, OLA1, TRIM11, VAPB, RAP2A, NHSL3, TOMM70, NCALD, MFSD2A, FUNDC1, CSF1, MOV10, RNF13, LAMP2, MC1R, B3GALT2, SCN1A, SYNJ1, PDHB, BLOC1S2, EMC4, GAD2, ENGASE, UBE2N, VDAC1, DNAJB2, DEPP1, PIEZO2, PITPNM2, USP12, CFL2, LAMA5, PSMD12, CLMP, TP53, COL6A1, TRIM2, LSAMP, SLC16A7, RCHY1, RNASET2, SRSF8, RAB5A, EPS15, IMPA1, HAP1, FAM3C, NCAM2, PAPSS1, STMN1, CSE1L, COA7, LGI2, PTPRD, FAM107A, BEX5, CLSTN2, SLC44A2, TSNAX, AP1AR, LANCL1, TM9SF3, MVP, TOB2, FAR2, NRCAM, TC2N, EEF1B2, HDDC2, ZNF25, EIF5A2, SCARA3, PNMA2, GMFB, SMYD2, ABCD2, ADAMTS10, CYCS, MSANTD3-TMEFF1, OBSCN, VSNL1, SLC17A6, SMTN, STON2, RORB, FGF17, OAT, PRKD2, VPS41, TNFRSF1A, ATP5F1B, ATP6V1E1, NRG1, ALCAM, PPIA, MTCH2, AP1S2, OXR1, NAP1L2, DNAJC6, SYT4, PFKFB2, ENPP2, THOC7, NAPG, AQP1, DPP8, ITPR3, SPHKAP, ELK1, HSF1, ATOH8, SCG2, NYNRIN, KIAA0930, WASF2, TMEM59, DSTN, VBP1, ATP6V1A, DNM3, ACTR3, NDUFV2, STX7, GOLGA7, ATP5PF, EEIG2, TAF9B, VWC2, UQCRH, ZNF516, FBXO31, RXFP1, LUZP2, MAPK12, RWDD1, SNCA, PSMC2, CHMP2B, LDHB, VWA3A, GLIS1, RGS12, SKP1, HMGCS1, NRN1, NDUFAF4, DNER, ATL1, ADCY4, ATP5MK, ELOC, GSDMB, ANXA11, HNRNPH2, ATP5PO, UGT8, SRSF2, CDS1, PLXNA3, CHGB, GOT1, YWHAE, FGF12, TBC1D9, GNA12, DLD, TRIM37, ATP5F1C, AP1G2, AVIL, YWHAZ, ADSS2, MKNK2, TMEM144, SCARB1, SORBS1, C1R, FTL, ACP1, ZDHHC11, CMPK1, ATAD1, CTDSP2, CHIC1, NARS1, PIEZO1, CFAP43, RAB11A, FGFR1, NEUROD6, HSF4, CHST1, SLCO1A2, SLC7A5, SEMA3A, ZFHX2, TBR1, MUC20, PXN, SNAP25, SNX33, NDUFB3, PJA2, TRPC3, ZNF831, NBEAL2, MMD, EGR3, GYS1, ETV1, BEND6, PSMA5, UGP2, RALB, TNFRSF25, TMEFF1, TRHDE, EBNA1BP2, MTMR11, RFK, COX7B, AZI2, UBE2V2, SELENOT, GFAP, DOCK6
Column: 41467_2023_44658_MOESM3_ESM.xlsx-Supplementary_Data_1-Gene_Symbol
Caption: We previously demonstrated that neuronal hnRNP A**1**  Supplementary Data 1-4

Paper: PMC10774274
